Paper: PMC11976838
Source: Rummagene, which extracts columns of genes from supplementary tables. Genes are given as human symbols even where the study used another organism, and not in the table's order.

Column: pr4c00632_si_002.xlsx-ST1_4C_37C_all-Unnamed_1; pr4c00632_si_003.xlsx-ST2_-196C_37C_all-Unnamed_1
Genes (1242): RPL10A, CREG1, EIF3G, COPE, VIM, PPAT, STOML2, HSPB1, SRRM2, ATP5PD, HNRNPR, KHSRP, PDAP1, IQGAP1, HSPA4L, VARS1, AMOT, PREP, ABCD3, CDC123, EIF2S2, PYCR2, CAPZA1, PDCD11, PPA2, FUS, RPS6KA3, RAB10, HEATR5B, RPS7, HPRT1, EIF3A, CCAR1, CUL4B, SYAP1, PARP1, ACTL6A, TPI1, C8orf33, TRAP1, ECPAS, CUL2, NDUFS3, MARCKSL1, CD276, DARS1, TALDO1, EIF2AK2, DLD, ACTG1, CPSF6, ATP5PO, RPS19, PSMD6, DRG2, TFRC, ACP1, VCL, STK26, HYPK, MSH6, ECI2, NPM1, HADHB, SLC4A1AP, SNRPD3, DDX27, GOT1, IRGQ, CAPN1, PLS3, H2AC20, RPS16, OGT, ATP6V1A, PGAM5, RPN2, RBM14, UGP2, HDLBP, TXN, CUL1, UBA1, EDC4, ABCE1, TPM3, ATP5F1A, HEATR1, KRT9, RO60, IPO4, STRAP, CAPNS1, PFN2, PRIM2, SLC7A5, ATP5MG, G3BP2, EZR, TCOF1, RAB5C, IMMT, ALDH1B1, EIF4A1, TXNL1, TTC1, CDK2, ARHGDIA, SNRPG, CALM1, GART, RTN4, PSMD7, ANP32E, MCM4, PEBP1, EIF5B, BLMH, GAPDH, UBXN1, TARS1, TARS2, PNO1, STT3A, UBE2K, PSMD4, KLC1, COTL1, ACOT7, KPNA2, CNPY2, PPIB, RPL3, LMAN2, HSPA9, SAAL1, EIF3L, RAB11B, COPA, PGRMC2, EIF3F, RNPEP, UBAP2L, H4C1, YARS2, EIF3C, SACM1L, ERP44, ACTR2, CD2BP2, GLUD1, RBX1, NDUFAF4, PFKL, RPL7, IDH2, NONO, ENY2, PPP1CC, PPIA, PSMB6, PSMB5, PGK1, AIP, MRPS27, TAGLN2, H2AX, XPO1, XRCC6, KRT1, VCP, SNRPB, STIP1, BZW2, H1-2, SPC24, UBQLN1, NDUFV1, RPS11, HSPA1A, EIF3D, UAP1, SLC3A2, ILF2, FAU, EEF1E1, BPNT1, TFG, EIF4B, HSD17B4, UBR4, OAT, DPYSL2, PSMC4, PES1, H3C1, RPS27A, LARP1, SMARCA5, POLD1, ARPC2, ZMPSTE24, NDUFA5, CNDP2, TIMM50, CMPK1, ETF1, COPG1, SRSF2, PPIH, TARDBP, LMNB2, PSMB3, PSME1, PSMC6, SERBP1, NSDHL, HEATR3, CNOT1, SET, CRKL, NOP2, NUDC, EIF2A, USP10, RCC1, COMT, PFAS, ABCF2, SNRPD2, CACYBP, PA2G4, ZC3HAV1, IPO5, FDPS, XRCC5, ZC3H15, HINT1, ATP5F1D, CSNK1A1, PPID, TAX1BP3, UFC1, PSMB1, IRS4, TPR, DCXR, AK1, EIF4A3, OXSR1, GNL3, ACTA1, DRG1, UBE2D3, DUT, HMGB1, PTPA, PABPC1, COX17, ERLIN2, PAICS, EIF3K, HSP90B1, GSTP1, HMGB3, RPRD1B, AP2A2, ALYREF, SORD, RPS12, EIF3M, LETM1, CKMT1A, RPL12, ACAT2, FEN1, CARS1, AAMP, DCTN1, CYCS, PGM2, RPL8, CCT2, STAT1, LSM3, SMARCC1, LUC7L3, MRPL19, SF3A1, DCTPP1, EIF2S3, ADSL, TSFM, NDUFB11, CTPS1, FANCD2, MTREX, DDOST, CFL1, ESD, DDX39A, NCBP1, DDX21, ZPR1, MARCKS, PGLS, NHERF1, QARS1, PDIA4, OSGEP, RAB2A, MEAF6, ELAVL1, CBS, MTHFD2, RTRAF, SSB, ETFA, AIFM1, SUMO1, BTF3, KTN1, WDR77, CCAR2, WDR36, PDHA1, JUP, DBNL, CLIC1, SNRPF, SAE1, UCK2, PRDX5, PHPT1, PRDX2, MPDU1, DYNLRB1, ATP5MF, FLNA, TXNDC17, PUF60, EEF1A1, CKAP4, SRSF9, DDX46, FUBP1, MANF, RPL23A, FLNB, SBDS, P4HB, GTF3C4, SSR1, HACD3, DKC1, SAR1A, NMT1, EEF1D, DSTN, KHDRBS1, PRKAR2A, HNRNPH1, NME1, MELK, EFTUD2, ALDH7A1, ADH5, PSIP1, CDKN2A, TMEM109, HNRNPD, PDS5A, SUPT16H, LASP1, DMD, IPO9, SPR, BCAS2, SSBP1, RPS9, ACTN1, ATP5PB, CAP1, EMD, YWHAB, NOMO1, RARS1, PSMD8, ZYX, SMC2, HADH, RPA2, MTHFD1L, MTHFD1, TRA2B, CPNE1, SNRPE, SMC4, TNPO1, SKP1, CSDE1, HIGD1A, BZW1, ALDH18A1, CARHSP1, AHCY, PSMG1, DNAJA2, MCTS1, GGH, RAB7A, TBCA, PABPN1, SSRP1, RPS24, RING1, PPP1CB, HSP90AA1, NUDT5, RPL27A, ETFB, NANS, RRS1, MYG1, DDX6, ATP1B1, H1-10, ASNS, NCAPD3, CDC37, CYB5R3, EEF1A2, MGST3, DNAJA1, IGF2BP3, DHX9, EFHD2, LSM12, RUVBL1, RTN3, SAFB, TUBB4B, DNM1L, PRKDC, DNM2, GSTM3, RPL15, RNPS1, DSP, RBM39, SOD1, HEXB, GNAS, DYNC1H1, PRMT5, GPN1, KPNA6, EIF4G2, IARS2, RPS13, LUC7L2, TSN, ANP32B, VPS26A, SAP18, PFDN2, DHX15, POLR2I, FABP5, H2AC6, SRI, DFFA, EIF3I, SLC25A6, TIMM13, DBN1, NARS1, TRIP6, TUBB, SMC1A, HSPD1, PHGDH, NDUFB4, CIRBP, ELOB, RBM4, NPM3, GNAI3, RPS23, CKB, ANXA6, MIX23, COX5B, HNRNPA2B1, MYH10, YWHAE, PCNA, ZW10, PGM1, NOP56, CUTA, GSTM2, CORO1B, HDAC2, TXNDC5, RPL26, UTP14A, NSUN2, ATAD3A, ARFIP1, RPL18, LYAR, HEBP2, CDC73, UMPS, PSMD13, AIMP2, IGF2R, VPS25, DHFR, MYBBP1A, ABRACL, TUBB4A, SFXN1, DDX39B, ABCF1, TMX1, LRRC59, MYL6, TERF2IP, NEFM, DDX47, SRPRB, API5, NME2, RPS26, DPY30, DYNLT1, LAGE3, KIF1B, YBX3, MDH2, MYH9, RACK1, OTUB1, PSMD3, CCT3, C11orf98, PDCD6IP, FUBP3, PMPCA, FTSJ3, YWHAZ, CCDC124, NUP205, TIMM44, FASN, LDHA, NUP155, FKBP10, SUB1, IFT27, DDX5, GTPBP4, TLN1, ARPC4, YWHAH, RPL37A, CBR1, ARF1, KPNA4, PSMC5, USP48, IMP3, EML4, GGCT, NUDT21, ANXA2, VDAC3, CARM1, BROX, ATP5MK, CPNE3, ATIC, ADRM1, EIF3H, GRSF1, RPS25, DDX3X, PRDX1, DAD1, PPP2CA, TOP2A, PWP2, DNAJA3, NOL11, MIF, ALB, TIMM8B, SH3BGRL, MOGS, SCFD1, TMEM33, NAP1L1, PARK7, TUBB6, LSM5, ENO1, GDI2, HNRNPF, ACO2, ATP5F1C, RTCB, DHX30, SH3GL1, TPT1, PFN1, PSMA3, CORO1C, SLC25A11, RPL35A, PSPH, RBM42, AARS1, UQCR11, MTPN, SEC61B, PAK2, RALYL, ISOC1, GANAB, AGL, RPA1, CSTF2, RPLP1, EIF2S1, UBA2, PSMD12, DNPH1, HNRNPAB, NAP1L4, H2BC12, HBE1, GTF2I, CYFIP1, UQCRC1, MARS1, GLOD4, SARNP, GOT2, IDH1, RPLP2, VTA1, TIMM23, NUTF2, SND1, ARCN1, COX7A2, PKM, IGF2BP1, RPS18, TUBB2A, FSCN1, RPL24, SRSF7, SNRPD1, ARPC5L, PPM1G, EXOSC2, PFDN5, PLIN3, MAP4, PTBP1, SPTBN1, GSPT1, EEF1G, ACTR1B, FARSB, PRPF31, HMGCS1, ALDOA, PSMB7, LCP1, H2AZ1, UBE2M, CNOT12, SYNCRIP, SRSF3, ZNF326, GLO1, SEPTIN7, PSMC3, TTC38, IDI1, GFPT1, RPL29, SRSF10, S100A11, MCM5, RPS3A, U2AF1, VPS52, ANP32A, UCHL5, PMPCB, AHSA1, FKBP3, BAG6, SRSF4, PDIA6, G6PD, MSN, NNT, UPF1, CTTN, ALDH9A1, DLAT, UTS2, GRHPR, RPL6, OLA1, SPTAN1, RPL11, DTYMK, DRAP1, GLUL, KPNB1, ITPA, VDAC2, TUFM, C1QBP, ECHS1, HSD17B10, ATP1A1, LTA4H, NAXE, SF1, EBNA1BP2, AP2A1, PAFAH1B3, QSOX2, RAP1B, SNX6, PYGL, RPL22, MRPL21, AHNAK, HSPA4, SEPTIN2, APEH, TMSB10, RAC3, RPS21, FKBP4, SUMO2, ACBD3, NDUFS8, CANX, ACIN1, HBS1L, TTLL12, PCBP2, RPL18A, H1-3, COPS3, PCBP1, PSMD14, NEDD8, ST13, GNPNAT1, RCN2, IDE, RPS14, RFC2, TMPO, FH, TBL3, PRDX3, CMTR1, KRT10, TYMS, HNRNPH3, SNRPA1, COPG2, GIGYF2, ANXA5, SF3B3, CCT7, RPL5, SF3B1, COXFA4, PDLIM1, SLC25A13, RPL27, RPL17, PRPF19, RPS4X, RPL35, PRPF8, PSMA1, CAPRIN1, SLC1A5, SRRT, PFKP, MRPS23, HMBS, BSG, FKBP2, HELLS, KARS1, ACLY, UQCR10, WDR1, LSM2, SRSF6, LYPLA1, DDT, NOB1, SCAMP3, TUBA1C, PSMA5, BANF1, NSFL1C, UNC45A, NUCLEOLIN, HNRNPDL, AK2, PRKACA, DDX17, LRPPRC, MSH2, PBDC1, RSL1D1, SOAT1, DPM1, CSK, NDRG1, VPS35, HSPA8, MAP1S, DNAJB1, AKR1A1, GSTO1, NAA50, PSMA2, LARS1, RPL10, FIP1L1, EIF2B1, AP1G1, HNRNPA0, UBE2V1, DARS2, NDUFS1, DDX1, PSMD1, MACROH2A1, RPL21, TRIM28, SNX1, MCM2, PSMB4, GPI, RPN1, TP53, COPB1, LRRC47, RPS8, IMPDH2, RNH1, RPL22L1, FARSA, DR1, SNRNP200, CSE1L, GMPS, MAT2B, CFL2, PCNP, FANCI, PRKCSH, ACTR3, SERPINH1, PRRC1, HYOU1, UBE2V2, HNRNPA3, CS, PFKM, LRRC40, SSR4, COX4I1, PDCD5, FBLL1, RANBP1, VDAC1, POLDIP3, SEPTIN9, EPHX1, SNU13, NUCKS1, SSR3, RPL28, DHX36, MAGOHB, SHMT2, DDB1, G3BP1, NOP58, CAB39, HSPE1, TUBA1A, EIF3E, TCP1, SRSF1, RPL7L1, EEF2, RAB14, FBL, VPS4A, GET3, ATP1B3, HSP90AB1, SF3B2, EIF3B, RPF2, STMN1, TNPO3, YBX1, MT-CO2, MRI1, RPLP0, RUVBL2, CCT4, YARS1, SNRPB2, HMGB2, AKAP1, CCT6A, FAH, EIF6, RPS28, NAE1, ERP29, CLNS1A, RPSA, LSM8, RPS17, ATXN10, RPF1, LIG3, RPL23, PSMB2, CKAP5, IRAK1, CAD, U2AF2, SON, RPL9, DEK, ADK, DDX19A, RPL4, MTDH, PSMC1, BCLAF1, RFC4, HADHA, VBP1, ADSS2, NAA15, BUB3, RPS10, RPS20, GARS1, VAPA, RRM2, RPS6, ANXA7, SFPQ, NAT10, MTCH2, CAPZA2, CHMP4B, ATP5F1B, DCTN2, MAPRE1, CCT5, DNMT1, DHX40, PFDN1, COIL, NPEPPS, PSME3, GNB1, SDHA, GALK1, RPL7A, RPL13, SLC25A5, IDH3A, NTPCR, AKR1B1, SNX2, ECH1, MRPL12, NASP, MCM7, MCM3, RAD23B, SEC22B, UCHL1, EIF5A, ARPC5, TBCE, MRPL49, BLVRA, MLYCD, SEC24C, SEC13, H3C15, CAT, KIF22, KIF5B, PFDN6, CTNNB1, MRPS28, TMED10, RPL14, CTSC, ATP6V1B2, SLC16A1, FAF1, SRP72, PPIL1, YWHAG, EEF1B2, RPA3, MYL12B, TOMM40, PTMS, CDC42, MDH1, CLPTM1L, PHB2, SEC61A1, COPB2, SKIC8, PSMA7, DIS3, NDUFB3, AGPS, NACA, JPT2, PNP, APRT, PPIC, GRB2, RAN, PCMT1, LMNA, EIF4G3, NDUFA6, NUP93, LDHB, CDK4, GNAI2, NAMPT, HNRNPL, RALY, CZIB, CPSF2, COX5A, PAFAH1B1, FKBP1A, NDUFB10, KCTD12, MAT2A, PPP2R1A, ACADM, ATP2A2, EIF4H, CEPT1, RBM8A, UBE2L3, H1-4, SEC63, CAPZB, H3-7, ATAT1, PYGB, HUWE1, RBBP7, PGAM1, PGRMC1, ACTR1A, TKT, MRPL28, THOP1, TPM4, MCCC2, RANGAP1, NOL6, EIF4G1, PSMA6, PDIA3, TOP2B, ZNF207, LAP3, LBR, YME1L1, CLUH, MRPL14, RBMX, PSMC2, PSAT1, NCAPD2, ACAT1, AKR7A2, CAND1, PSME2, RPL19, PQBP1, CTSD, NIFK, FXR1, EIF1AX, LONP1, UBTF, SLC25A12, CCT8, RCC2, EDF1, ALDOC, MTA2, EIF5, HNRNPC, PDHB, PSMD11, CALR, NDUFA2, HNRNPA1, RPS5, PRPSAP2, ABHD10, RPS2, ACTN4, ILF3, RPS15A, XPO5, BOP1, ANXA11, RPL31, EPB41L2, PELP1, PDE12, NSA2, MCM6, PNPT1, SUGT1, AP2B1, FAIM, MYDGF, RRP1B, NUMA1, SNRNP70, UFL1, CA2, DDX18, SRP14, HNRNPM, ESYT1, HSPA5, YWHAQ, UBE2N, HARS1, IPO7, GLRX3, EWSR1, PGD, RRM1, PABPC4, MPI, VAT1, TPD52L2, ZFR, DCTN3, TRIP13, APEX1, PAFAH1B2, HDGF, SRM, CDK1, PTMA, AASDHPPT, GFM1, SARS1, GCN1, SLC25A10, UQCRC2, HAT1, RPS3, EPRS1, MATR3, NCAPG, NOLC1, PSMD2, THTPA, PHB1, PFDN4, RABL6, TOP1, PSMA4, IARS1, PRPS1, LMNB1, GRPEL1, CLTC, SLC25A3, HDGFL2, RPL13A, USP5, SGTA, DNAJB11, ECI1, PPP2R2A, HSPH1, RPL34, HCFC1, PRMT1, PRDX6, PPP5C, TRA2A, SF3A3, HNRNPK, PRDX4, CYC1, HNRNPU, AP1B1, PPA1, RAB1B, AIMP1

Column: pr4c00632_si_004.xlsx-Sheet1-Unnamed_2
Genes (6): AHSG, ALB, A2M, SERPINA1, GSTP1, AFP
